Gene lists read by software from the paper's tables and supplementary files (Rummagene). Names were converted to human gene symbols, whatever the organism studied; row order is not kept.

Genes (30): ARHGEF10, BSCL2, CTDP1, DCTN1, DNM2, EGR2, ELP1, FGD4, GDAP1, HSPB1, HSPB8, KIF1B, LITAF, LMNA, MFN2, MPZ, MTMR2, NDRG1, NEFL, NGF, NTRK1, PRX, SBF2, SEPTIN9, SETX, SH3TC2, SOX10, SPTLC1, WNK1, YARS1
Column: v1.xml-Table_2-Gene

Paper: PMC2865568
